Paper: PMC5180601
Gene lists read by software from the paper's tables and supplementary files (Rummagene). Names were converted to human gene symbols, whatever the organism studied; row order is not kept.

Column: v1.xml-Table_2-Pathway
Genes (10): NUP37 NUP210 AKT1 ORC4 CDK1 MAPK1 GRB2 MAPK14 HRAS MAPK3
